Gene lists read by software from the paper's tables and supplementary files (Rummagene). Names were converted to human gene symbols, whatever the organism studied; row order is not kept.

Genes (7): CXCL1 DEFB4A IL17A IL36R IL6 KRT17 S100A7
Column: 12951_2022_1368_MOESM1_ESM.docx-1-Primer_name
Caption: As shown in Fig. **1**  Additional file 1. The experimental section, SEM images, 1H-NMR spectra, UV-Vis-NIR absorption spectra, skin irritation assays, serum biochemistry analysis and biodistribution of Ag+ results after topical administration, and H&E staining results for major organs are provided in the supplementary information. The Additional Information is available free of charge on the Journal of Nanobiotechnology Publications website at http://jnanobiotechnology.biomedcentral.com

Paper: PMC8943972
